Paper: PMC10978788
Source: Rummagene, which extracts columns of genes from supplementary tables. Genes are given as human symbols even where the study used another organism, and not in the table's order.

Column: fmicb-15-1364339.nxml-Table_3-Strains_No
Genes (6): C7, C4A, C5, C3, C2, C6
